Paper: PMC6361756
Source: Rummagene, which extracts columns of genes from supplementary tables. Genes are given as human symbols even where the study used another organism, and not in the table's order.

Column: fendo-10-00006.nxml--Human_gene
Caption: formation, mineralization, and remodeling. We have included a list of zebrafish skeletal mutants in **Table 2**  Zebrafish mutants, transgene insertion mutants, and morphants showing altered skeletal mineralizationABCC6ATP6V1HBMP1C-FMS (CSF1R/CD115)COL11A2COL1A1COL2A1CTSKCX43 (GJA1)CYP26B1DKK1 (DICKKOPF)EDA and EDARENPP1ENTPD5GBA1GLI2GOLGB1 (giantin)IHHITGA10 ITGBL1 #LGMNLRP4MEF2CPANX3PLS3PTCH1, PTCH2PTH4 #PTHrP / PTHLH / PTH3RANKLRPZ #SLC10A7SP7 (OSX, osterix)SPP1TGFB3TSHRTWIST and TCF12
Genes (23): ABCC6, ATP6V1H, BMP1, COL11A2, COL1A1, COL2A1, CTSK, CYP26B1, ENPP1, ENTPD5, GBA1, GLI2, IHH, LGMN, LRP4, MEF2C, PANX3, PLS3, SLC10A7, SPP1, TGFB3, TNFSF11, TSHR
